Paper: PMC6986424
Source: Rummagene, which extracts columns of genes from supplementary tables. Genes are given as human symbols even where the study used another organism, and not in the table's order.

Column: v1.xml-Table_1-Genes
Genes (8): IL5RA, GATA3, ARG2, STAT5A, ALOX12, FOXP3, ADRB2, AXL
